Source: Rummagene, which extracts columns of genes from supplementary tables. Genes are given as human symbols even where the study used another organism, and not in the table's order.

Genes (1390): ABCA12, ABCF2-H2BK1, ABHD17A, ABI1, ACAT2, ACIN1, ACSBG1, ACSS3, ACTA2, ACTC1, ACTL6A, ACTN1, ACTN4, ACYP1, ADARB2, ADCY4, ADGRA2, ADGRE3, ADH1B, ADORA2A, AFAP1L1, AFDN, AFMID, AGAP1, AGBL4, AGRN, AGTPBP1, AHNAK, AHRR, AIF1, AK2, AKAP12, AKAP6, AKAP8L, AKR1B1, ALDH16A1, ALDOA, ALKBH7, ALPK1, ALPK3, ANAPC11, ANK1, ANK2, ANKDD1A, ANKHD1, ANKHD1-EIF4EBP3, ANKRD11, ANKRD12, ANKRD28, ANKRD30B, ANKRD30BL, ANKRD36B, ANKRD61, ANKS1B, ANKUB1, ANOS1, ANTXR1, ANXA2, AP2S1, AP3D1, APLP2, APOO, APP, APPL1, APRT, ARF4, ARHGAP26, ARHGDIA, ARHGDIB, ARHGDIG, ARHGEF12, ARHGEF35, ARID1A, ARL10, ARL14EPL, ARL15, ARL17A, ARL17B, ARL4D, ARL6IP1, ARL6IP4, ARL6IP6, ARMH4, ARPC4, ARPC4-TTLL3, ARPIN-AP3S2, ASB14, ASCL2, ASIC2, ASIP, ATF3, ATF7-NPFF, ATG10, ATIC, ATN1, ATOX1, ATP13A3, ATP2B3, ATP5F1A, ATP5F1C, ATP5F1E, ATP5MC2, ATP5MF-PTCD1, ATP5MJ, ATP5MK, ATP5PD, ATP5PO, ATP6V0B, ATP6V0C, ATP6V1C2, ATP6V1G1, ATP8B1, ATRAID, AURKB, AUTS2, AXL, B2M, B3GNT4, BAG4, BAHCC1, BAIAP2L1, BAZ1B, BAZ2A, BBLN, BBS1, BCAP29, BCAS2, BCL10, BCL2L14, BCL2L2-PABPN1, BCL9L, BCOR, BEST1, BEX4, BEX5, BIVM-ERCC5, BLOC1S2, BMP2K, BMP6, BOD1L1, BOLA2, BRD4, BRK1, BTF3, BTG2, BUB3, C11orf65, C12orf57, C12orf60, C18orf32, C19orf53, C1orf105, C1orf174, C1orf56, C3orf49, C4orf51, C9, CA10, CACNA1C, CACNA2D3, CADM2, CALML4, CAND2, CAPN12, CAPZA1, CAVIN1, CBL, CBR4, CBX3, CCDC144A, CCDC158, CCDC30, CCDC39, CCDC80, CCDC85A, CCDC85C, CCDC9, CCNB1IP1, CCNG1, CCNYL1, CCSER1, CCT7, CCZ1, CD24, CD63, CD72, CD93, CD96, CDC26, CDC37, CDC42, CDC42BPA, CDC42BPB, CDC42SE1, CDH4, CDK11A, CDK11B, CDK14, CDK4, CDK5RAP3, CDKN1C, CDYL, CENPX, CEP170B, CEP295NL, CEP350, CFAP298-TCP10L, CFAP68, CFI, CFL1, CGNL1, CHADL, CHCHD5, CHD1L, CHD2, CHD3, CHD4, CHMP4A, CHRM3, CHST11, CHST2, CHST3, CIC, CIDEB, CISD1, CKLF-CMTM1, CKS1B, CLSTN1, CLVS1, CNBP, CNN3, CNNM2, CNOT9, CNTN6, CNTNAP5, COA3, COL11A1, COL12A1, COL18A1, COL23A1, COL27A1, COL4A1, COL4A2, COL5A1, COL5A3, COL6A2, COL6A3, COMMD3-BMI1, COMMD6, COPS3, COPS9, COPZ1, CORIN, CORO7-PAM16, COX5A, COX6A1, COX6B1, COX7A2, COX7B, COXFA4, CPA6, CPEB3, CPNE4, CPT1A, CREBBP, CRIM1, CRIP1, CRIPT, CRLF1, CROCC, CSF1R, CSMD1, CSNK1G1, CSNK2A2, CSPG4, CST3, CSTB, CTBP1, CTNNB1, CTNND1, CTR9, CTSZ, CUTA, CUX1, CXCL12, CYB561D2, CYC1, DAB1, DAB2IP, DACH2, DAD1, DBI, DBN1, DCHS1, DCLK1, DEGS2, DGCR6L, DGKG, DGKI, DGKZ, DHFR, DHX38, DIP2C, DIPK1A, DIRAS3, DISC1, DLG1, DLG2, DLG4, DLGAP1, DMTN, DNAJC25-GNG10, DNAJC8, DNM2, DNM3, DOCK1, DOCK4, DPM3, DRC9, DSCAM, DSCAML1, DSP, DST, DTWD2, DTYMK, DUT, DVL3, DYNLRB1, ECSCR, EEF1A1, EEF1G, EEF2, EFNA2, EFNA4, EFNB2, EGFL8, EGR1, EHBP1, EHBP1L1, EHD2, EIF1AY, EIF2S3, EIF3A, EIF3C, EIF3CL, EIF3K, EIF4A1, EIF4G1, EIF5A, ELL2, ELN, ELOC, ELOF1, EMILIN1, ENO1, ENO3, ENY2, EP300, EP400, EPB41L2, EPHA1, EPHA5, EPHA6, ERBB4, ERC1, ERF, ERH, ERO1A, ESPN, ESR2, EVA1B, EVI5L, EVL, EXOSC8, EXT1, EYS, FAHD1, FAM156A, FAM156B, FAM171A2, FAM209A, FANCD2OS, FASTKD4, FAT1, FAT4, FAU, FBRS, FBXL15, FBXL7, FDFT1, FER1L6, FEZ2, FGD5, FILIP1, FILIP1L, FKBP1B, FKBP9, FLNA, FLT4, FLVCR2, FLYWCH2, FMC1-LUC7L2, FMNL3, FMO5, FN1, FOSL2, FOXN3, FOXP1, FPGT-TNNI3K, FRS3, FSCN3, FSIP1, FURIN, FXYD6-FXYD2, GAB2, GABARAP, GABBR2, GALNT10, GAMT, GAPDH, GAREM1, GCAT, GCNT3, GCSH, GDF9, GET1-SH3BGR, GFOD1, GIMAP1-GIMAP5, GIPC2, GLT8D2, GMFB, GNAI2, GNG5, GNGT1, GOLGA2, GOLGA3, GOLGA8A, GOLGA8B, GOLGB1, GP1BB, GPA33, GPC3, GPR22, GPS2, GPX1, GRAPL, GRIA2, GRIK2, GRIP1, GRM7, GSTM1, GSTM3, GSTM5, GSTP1, GTF2A2, GTF2H5, GTF2I, GTF2IRD1, GTF2IRD2, GTF2IRD2B, GUCY1A1, H2AC25, H3-3A, H3-3B, H3-5, H4C3, HADHB, HAUS1, HBE1, HBG2, HBM, HCRTR1, HDGFL2, HDLBP, HECTD3, HECTD4, HEG1, HERC1, HEY2, HFM1, HINT1, HIP1, HIRA, HMGN1, HNRNPA1, HNRNPA1L2, HNRNPAB, HNRNPH1, HNRNPUL1, HNRNPUL2, HOOK2, HOXB3, HOXC4, HPSE2, HRC, HS3ST4, HS6ST3, HSBP1, HSD17B10, HSP90B1, HSPA1B, HSPA2, HSPB1, HSPD1, HSPE1-MOB4, HSPG2, HTD2, HTRA1, HTT, HYI, ICE1, ID3, IFI6, IFITM1, IFITM2, IFITM3, IFNAR2, IFNAR2-IL10RB, IFRD2, IGF2, IGF2R, IGFBP2, IGFBP7, IGLON5, IGSF11, IL16, IL1RAPL1, IL4I1, IL6ST, ILK, IMMP2L, INHA, INHBA, INKA2, INO80B, INS-IGF2, IQCJ-SCHIP1, IQCM, ISCA2, ISY1-RAB43, ITGA1, ITGA11, ITGB3, ITPKB, ITPR1, ITPR2, ITPR3, ITSN2, JAZF1, JMJD1C, JMY, JSRP1, JUN, KAT6A, KCNB1, KCNIP1, KCNIP4, KCNJ10, KCNQ1, KCTD12, KCTD2, KDM6B, KHSRP, KIAA1217, KIAA1671, KIF13A, KIF1C, KIF21B, KIF5C, KMT2B, KMT2D, L3MBTL1, L3MBTL4, LAGE3, LAMA4, LAMA5, LAMTOR2, LAMTOR5, LAPTM4A, LASP1, LDB1, LDHA, LDLRAD2, LDLRAD4, LEPR, LGALS1, LHFPL3, LIMS3, LIMS4, LINGO1, LINGO2, LMO7, LNX2, LOC112694756, LOC122455342, LOC127814297, LOC128125822, LOC128706665, LOC128706666, LPP, LRP1B, LRRC37A, LRRC37A2, LRRC37A3, LRRC59, LRRC75A, LRRTM4, LRTOMT, LSM4, LSM5, LSM7, LTAP1, LTBP1, LTBP3, LTBP4, LUC7L2, LUC7L3, MACF1, MAD2L1, MAGED4, MAGED4B, MAGI1, MAGOHB, MAML3, MAMLD1, MAP1A, MAP2, MAP3K15, MAP4K4, MAP7D1, MARCKS, MARK4, MAST4, MAZ, MCRS1, MDC1, MDK, MDP1, MECOM, MED13L, MEIKIN, MEST, METTL1, METTL17, METTL26, MEX3A, MFSD2B, MGRN1, MICAL1, MIF, MINK1, MKI67, MMP2, MN1, MORF4L1, MORF4L2, MPDU1, MPLKIP, MPRIP, MPV17, MPV17L2, MRPL20, MRPL34, MRPL53, MRPS12, MRPS21, MRPS27, MSI2, MSN, MT1H, MTA1, MTCP1, MTUS2, MXD3, MYH10, MYH11, MYH9, MYL12A, MYL6, MYL6B, MYO18A, MYO18B, MYO1D, MYO9B, MZT1, NAIP, NALF1, NASP, NAV2, NAXE, NBEAL2, NBPF10, NBPF12, NBPF14, NBPF19, NBPF26, NBPF9, NCBP2AS2, NCF1, NCK2, NCKAP5, NCOR2, NDE1, NDEL1, NDRG1, NDST2, NDUFA1, NDUFA13, NDUFA3, NDUFA7, NDUFAB1, NDUFAF3, NDUFAF4, NDUFB1, NDUFB2, NDUFB3, NDUFB7, NDUFC2-KCTD14, NDUFS8, NEDD8-MDP1, NEIL2, NES, NEU1, NEXN, NFE2L1, NFIB, NFIC, NFKB2, NFYB, NGF, NHERF2, NHP2, NIN, NKAIN2, NKIRAS1, NLGN1, NLGN4Y, NLK, NME1, NME1-NME2, NMNAT3, NOMO1, NOMO3, NOSIP, NOTCH1, NOTCH2NLA, NOVA1, NPAS2, NPAS3, NPC2, NPIPA1, NPIPA2, NPIPA3, NPIPA5, NPIPA7, NPIPA8, NPIPA9, NPIPB12, NPIPB13, NPIPB4, NPIPB5, NPIPB6, NPIPB7, NPIPB8, NPIPB9, NPLOC4, NPR1, NRG3, NRXN1, NRXN2, NRXN3, NTN4, NTN5, NTRK3, NUCB1, NUDT4, NUDT4B, NUMA1, NUSAP1, OAZ1, OLFML2A, OLFML2B, OOEP, OR2A42, OR51B2, OR51B4, OR51B5, OR51B6, ORMDL1, OST4, OSTC, OVCA2, OVOL2, OXA1L, P3R3URF-PIK3R3, PACS1, PALM, PALM2AKAP2, PAPSS2, PARD3, PARD3B, PARK7, PARM1, PARP10, PATJ, PBX2, PCBP1, PCDH1, PCDH11Y, PCDH15, PCDH7, PCDH9, PCDHGA1, PCDHGA11, PCDHGA12, PCDHGA2, PCDHGA3, PCDHGA4, PCDHGA5, PCDHGA6, PCDHGA7, PCDHGA8, PCDHGA9, PCDHGB1, PCDHGB2, PCDHGB3, PCDHGB4, PCDHGB5, PCDHGB6, PCDHGB7, PCDHGC5, PCSK7, PDCD5, PDE3A, PDE4D, PDGFC, PDZD11, PDZRN3, PDZRN4, PEAK1, PEDS1-UBE2V1, PEX39, PFDN5, PFN1, PGK1, PGM5, PHB2, PHKG1, PHRF1, PIEZO1, PIGBOS1, PIGM, PIGY, PIK3R1, PIK3R2, PIN4, PIP5K1B, PIP5K1C, PIPOX, PITPNC1, PKD1, PKNOX2, PLAGL1, PLBD2, PLCB1, PLCE1, PLCG1, PLCL1, PLCL2, PLEC, PLEKHA6, PLEKHA7, PLEKHH2, PLN, PLVAP, PLXDC1, PLXNA2, PLXND1, PMF1, PMF1-BGLAP, PNN, PNRC2, PODXL, POLD2, POLR2A, POLR2E, POLR2G, POLR2J2, POLR2J3, POLR2K, POM121, POMP, PP2D1, PPA1, PPAN-P2RY11, PPDPF, PPIA, PPP1CB, PPP1R12B, PPP1R15A, PPP1R18, PPP2R2C, PPP5C, PPP6R3, PRADC1, PRC1, PRDM16, PRDM6, PRDX1, PRDX2, PRDX3, PRDX4, PRDX6, PRELID1, PRELID2, PRELID3B, PREX1, PRH1, PRICKLE2, PRICKLE4, PRKCSH, PRKG1, PRKN, PRMT8, PROX2, PRPF38B, PRPF39, PRPF40B, PRR12, PRR29, PRR5-ARHGAP8, PRRC2A, PRRC2C, PSMA2, PSMA7, PSMA8, PSMB4, PSMB5, PSMD11, PTBP2, PTCD1, PTGES3L-AARSD1, PTMS, PTP4A1, PTPN23, PTPRB, PTPRD, PTPRE, PTPRG, PTPRM, PTPRS, PTRHD1, PXDN, PXDNL, RAB34, RABL6, RACK1, RAD9B, RALGPS1, RAN, RANBP9, RAP1GAP, RAP1GDS1, RAPGEF1, RAPGEF6, RASA4, RASA4B, RASAL1, RBAK-RBAKDN, RBFOX1, RBFOX2, RBM14-RBM4, RBM15B, RBM25, RBMS3, RBP1, RBX1, RCN2, REDIC1, RELN, REN, RERE, RGPD1, RGPD2, RGPD3, RGPD4, RGPD5, RGPD6, RGPD8, RGS11, RHOA, RILPL1, RIPOR2, RMND5B, RNF111, RNF213, ROBO1, ROBO2, ROCK1, ROCK2, ROMO1, ROR1, RORA, RPL10, RPL10A, RPL11, RPL12, RPL13, RPL13A, RPL14, RPL15, RPL17, RPL17-C18orf32, RPL18, RPL18A, RPL23, RPL24, RPL27, RPL27A, RPL29, RPL3, RPL30, RPL31, RPL32, RPL34, RPL35, RPL35A, RPL36, RPL36A, RPL36A-HNRNPH2, RPL39, RPL41, RPL7, RPL7A, RPL8, RPL9, RPLP0, RPLP1, RPP25L, RPP30, RPS10-NUDT3, RPS11, RPS13, RPS14, RPS15, RPS17, RPS18, RPS20, RPS21, RPS24, RPS25, RPS26, RPS27, RPS27A, RPS27L, RPS3, RPS3A, RPS4X, RPS5, RPS6, RPS6KA2, RPS7, RPS8, RPS9, RPSA, RRBP1, RRM2, RSPH10B, RSPH10B2, RYR2, S100A16, SAFB2, SAMD1, SAMD14, SAMD4B, SAP30, SARNP, SART1, SAXO1, SBF1, SBF2, SCAMP3, SCLT1, SDC3, SDCBP, SDHAF1, SDK1, SEC61B, SELENOW, SEMA3G, SEMA5A, SEMA5B, SEPTIN4, SEPTIN5, SERF1A, SERF1B, SERF2, SERINC4, SETD5, SF3B2, SF3B6, SFR1, SFRP4, SFSWAP, SGSM3, SH3D19, SH3KBP1, SH3RF3, SHC4, SIRT2, SIVA1, SKI, SLC12A2, SLC22A10, SLC22A23, SLC23A1, SLC25A11, SLC25A12, SLC25A21, SLC25A39, SLC25A5, SLC25A6, SLC26A3, SLC26A7, SLC35F3, SLC45A4, SLC5A10, SLC5A2, SLC8A1, SLCO3A1, SLCO5A1, SLIT2, SLIT3, SLK, SLX1A, SMAD6, SMARCA2, SMARCA4, SMARCC2, SMC1A, SMCR8, SNAI1, SNED1, SNRNP70, SNRPB, SNRPC, SNRPD1, SNRPD2, SNRPE, SNTB1, SNTG1, SNU13, SNURF, SNX22, SNX32, SOFU1, SORCS2, SORCS3, SOX11, SOX17, SOX5, SPAG6, SPATA21, SPCS1, SPDYA, SPDYE6, SPIRE1, SPRED1, SPSB3, SPTA1, SPTB, SPTBN1, SRCAP, SRGAP2, SRGAP2B, SRGAP2C, SRP14, SRP9, SRRM2, SRRM5, SRRT, SRSF6, SSBP2, SSR2, ST20-MTHFS, ST7, STAG1, STAMBPL1, STARD13, STARD3NL, STAT2, STEAP1B, STK10, STK24, STK32B, STK38L, STON1-GTF2A1L, STPG2, STRADA, STRAP, STXBP5L, SUB1, SULF1, SUMF2, SUMO1, SUMO2, SUN2, SUPT6H, SYN1, SYNC, SYNE1, SYNJ2, SYNJ2BP-COX16, SYNPO, SYPL1, TAF10, TAF15, TANC2, TAOK3, TBC1D22A, TBC1D28, TBL1X, TBX1, TCAF1, TCEAL8, TCF20, TCOF1, TDRP, TENM4, TEX22, TGFB1, TGIF2-RAB5IF, TH, THAP5, THBS1, THRA, THRB, THSD4, THSD7A, TIAL1, TIAM2, TIMM13, TIMM17A, TIMM23, TIMM8B, TIMMDC1, TINCR, TJP2, TLE5, TLN1, TMED7-TICAM2, TMEM11, TMEM128, TMEM132B, TMEM132C, TMEM132D, TMEM14C, TMEM216, TMEM230, TMEM258, TMEM259, TMEM35B, TMEM42, TMEM50B, TMEM88, TMEM91, TMOD1, TMSB10, TMSB15B, TMSB15C, TMSB4X, TMUB2, TNIP1, TNRC18, TOMM22, TOMM34, TOMM6, TOP1, TOX2, TP53I11, TPBGL, TPI1, TPR, TPRKB, TPTEP2-CSNK1E, TRA2A, TRABD2A, TRAPPC2B, TRAPPC2L, TRAPPC6A, TRIAP1, TRIM39-RPP21, TRIM6-TRIM34, TRIM73, TRIO, TRIOBP, TRMT10C, TRMT112, TRPC6, TRPM3, TRRAP, TSHZ2, TSPAN16, TSPAN18, TSPYL1, TSTD1, TTC28, TTYH3, TUBA1A, TULP3, TVP23C-CDRT4, TXN, TXNDC5, TXNDC9, TXNRD1, UACA, UBA52, UBA6, UBALD1, UBE2L6, UBE2N, UBL5, UFC1, UNC13C, UNC45B, UNC5D, UPF3B, UPK3BL1, UPK3BL2, UQCC4, UQCR10, UQCR11, UQCRC1, UQCRH, URGCP-MRPS24, UTRN, VAMP5, VARS2, VASH1, VDAC2, VIPR2, VMA22, VMP1, VPS26A, VPS4A, VTN, WASHC1, WBP2NL, WDR38, WDR47, WDR54, WDR83, WDR83OS, WSB2, XRCC6, XRRA1, YBX1, YWHAE, YWHAZ, ZACN, ZBED6, ZBTB7A, ZC3H11A, ZC3H7B, ZFAND3, ZFHX3, ZFP41, ZFP91, ZFPM1, ZIM2, ZMIZ1, ZMYM4, ZNF177, ZNF276, ZNF318, ZNF432, ZNF512B, ZNF559-ZNF177, ZNF592, ZNF629, ZNF70, ZNF804B, ZNF853, ZNG1C, ZNHIT1, ZRANB3, ZSWIM4, ZSWIM6, ZSWIM8, ZWINT
Column: develop-150-201972-TableS2.xlsx-Sheet1-Unnamed_8
Caption: Click here for additional data file

Paper: PMC10730088 (part 2 of 2)
